Paper: PMC11582445
Source: Rummagene, which extracts columns of genes from supplementary tables. Genes are given as human symbols even where the study used another organism, and not in the table's order.

Column: mmc4.xlsx-Sheet1-Symbol
Genes (356): ABCG4 ABTB3 ACE ACO1 ACOX2 ACP5 ACSL5 ACTL10 ACTN2 ACY1 ADAM28 ADAP1 AIM2 AKR7A3 ALS2CL AMBP ANGPTL4 ANGPTL6 ANKRD1 ANKRD33B ANXA8 APOBEC3G APOD APOL1 APOL3 APOL6 ARL14 ARL14EPL ASTN1 ATF3 ATOH8 ATP10A ATP1B2 BAHCC1 BATF2 BCO1 BST2 BTN3A1 BTN3A2 BTN3A3 C1R C1S C3 CA9 CACNA1A CACNA1D CAPN6 CARD16 CASP1 CASP10 CCDC146 CCDC194 CCL20 CCL5 CCN5 CCR4 CCRL2 CDC42EP5 CDCP1 CDH3 CDK18 CEACAM1 CFB CFH CGB8 CGNL1 CH25H CHD5 CHI3L1 CHRNA1 CIBAR2 CIDEB CIMAP1B CIROZ CLCNKA CLEC7A CLTRN CLVS1 CMPK2 CNN1 COL1A1 COL22A1 COL24A1 CORIN CPEB3 CRACDL CRYAB CRYBG2 CSPG4 CTSS CXCL10 CXCL11 CXCL16 CYB5R2 CYP19A1 CYP4F11 DDO DEUP1 DHRS2 DHRS3 DHRSX DHX58 DIO2 DNAH3 DNAJC15 DOK7 DRAXIN DRC10 DUSP1 DUSP10 EDA EHF ELF3 ENAM ETV7 EXOC3L4 F2RL1 F2RL2 FAM227A FAP FCGBP FGF8 FGR FLT3LG FMR1NB FOXF1 FREM1 FREM2 GABBR2 GAL3ST4 GBP1 GBP3 GBP5 GCNT4 GDA GFY GIMAP2 GIPR GNA15 GOLGA7B GOLT1A GRIN2D GRIP2 GSX2 H2BC8 HERC6 HES4 HFE HIPK2 HLA-B HLA-C HLA-DOB HLA-E HLA-F HMX2 HNF4G HOXD12 HSD17B6 HSH2D HSPB7 ICAM1 ID1 ID2 ID4 IDO1 IFI35 IFI44L IFI6 IFIH1 IFIT1 IFIT1B IFIT2 IFIT3 IFITM1 IFITM2 IFITM3 IFNB1 IFNL1 IGF2BP2 IL12A IL12RB1 IL15RA IL1A IL1B IL20RA IL22RA1 IL36G IL4I1 ISG15 ISG20 ITGA11 JAG2 KCNF1 KCNH2 KCNK9 KIAA1210 KLHDC1 KLHDC7A KRT6B LGALS9 LGALS9B LKAAEAR1 LMTK3 LRRC56 LST1 LY6E MAFB MAGEB6 MAPK13 MARCHF4 MDK MEGF6 MMP13 MUC4 MX1 MX2 MYL3 NECTIN4 NGF NLRC5 NMI NOD2 NOG NPIPA7 NPIPA9 NTN5 NUTM2D NWD1 OAS1 OAS2 OASL OLIG2 OOSP2 OTOF PADI3 PCDHGA5 PDE7B PDLIM1 PEX5L PI15 PIEZO2 PIGR PIWIL2 PLAAT4 PLEKHA4 PLEKHS1 PLVAP PLXDC1 PLXNC1 PRPH PRRG2 PSG1 PSG9 PSMB10 PSMB9 QPRT RAB11FIP1 RAB7B RAC2 RAET1E RAET1L RASD1 RASL10A RCOR2 RFLNA RGR RGS16 RGS8 ROS1 RSAD2 RSPH10B RTL1 RTP4 RUFY4 RYR1 S100A8 S100A9 SAA1 SAMD9L SAXO3 SCN2A SCNN1A SDK2 SEC16B SELL SEMA3B SERPING1 SHFL SHOC1 SLAMF9 SLC12A7 SLC15A3 SLC16A7 SLC24A5 SLC26A8 SLC39A5 SLC52A1 SLC52A3 SLC7A8 SMAD6 SMPDL3B SNCAIP SPINK1 SPRR2D SRGN SSC5D ST6GALNAC6 STAC2 STAC3 STX1B SULT1A1 TAC3 TAP1 TAPBPL THEMIS2 TJP3 TLL2 TLR3 TMEM130 TMEM139 TMEM140 TMEM229B TMEM92 TMPRSS3 TNF TNFRSF14 TNFSF10 TNFSF18 TRANK1 TRIL TRIM22 TRIM29 TRIM73 TUNAR TXLNB TXNIP TYMP UBA7 UBE2L6 UGT3A2 UNC13D USP18 VAMP8 VIT VSIR VWA5B2 VWF WDR49 WNT10A XAF1 ZBP1 ZCCHC12 ZMYND15 ZNF114 ZNF66 ZNF717

Column: mmc6.xlsx-Sheet1-Symbol
Genes (1240): AAAS AASDH ABCD4 ABHD11 ABHD14B ABI2 ABRAXAS1 ACACB ACADVL ACAP2 ACBD4 ACSF2 ACSF3 ACTG1 ACTMAP ACTR1A ACTR6 ACVR1 ADAM15 ADARB1 ADGRE5 ADPGK ADRM1 AFMID AGO2 AGTRAP AHCYL2 AHI1 AIP AK2 AK6 AKAP8L AKR7A3 AKT1 AKT1S1 ALAS1 ALG13 ALG5 ALKBH2 ALKBH6 AMMECR1 AMN1 AMZ2 ANAPC11 ANAPC16 ANAPC2 ANAPC5 ANKRD10 ANKRD11 ANKS3 ANKUB1 ANO10 ANTKMT ANXA2 ANXA5 AOPEP AP1G1 AP1G2 AP2S1 AP3S1 APBB2 APEX1 APEX2 APOM APTX ARF4 ARHGAP10 ARHGAP11A ARHGEF1 ARHGEF2 ARHGEF9 ARID1B ARIH2 ARL6IP4 ARMC6 ARMCX2 ARPC4 ARRB2 ARSA ASAH2B ASB8 ASB9 ASF1B ASNS ASPH ATG12 ATG4D ATIC ATL1 ATP1A1 ATP5MC2 ATP5MF ATP5MF-PTCD1 ATP5MK ATP5PF ATP6V0B ATP9B ATRIP ATXN1 ATXN10 ATXN2L ATXN3 ATXN7L3 AURKA AURKB AVL9 AZI2 B2M B3GALNT1 B3GALNT2 B3GAT3 B4GALNT1 B4GALT3 B9D1 BABAM1 BAG6 BBIP1 BCAP29 BCAT2 BCCIP BCKDK BCL2L1 BCL2L11 BCL2L12 BCL2L13 BCL2L2-PABPN1 BCL3 BCR BCS1L BDP1 BEX2 BID BIVM-ERCC5 BMI1 BMP1 BNC2 BOLA2B BPNT2 BRAT1 BRD2 BRD4 BRSK2 BRWD1 BSG BTD BTN2A1 BTN3A1 BTN3A3 BUD23 BYSL C16orf95 C19orf25 C1QTNF1 C1orf162 C1orf174 C2orf92 C3orf18 C4orf46 C7orf57 CABIN1 CACTIN CADM1 CALCOCO2 CALR CAMK2D CAMK4 CAMLG CANX CAP1 CAPN15 CARD8 CASC3 CAST CASTOR1 CATSPER2 CCDC106 CCDC136 CCDC14 CCDC25 CCDC51 CCDC66 CCDC90B CCDC92 CCM2 CCNH CCNQ CD44 CD46 CD70 CDADC1 CDC14B CDC16 CDC25B CDK11A CDK12 CDK2AP1 CDKN1A CDPF1 CDYL CEBPZOS CENATAC CENPI CENPK CENPO CENPS-CORT CENPT CENPX CEP131 CEP43 CEP63 CERS4 CERS5 CFAP119 CFDP1 CFLAR CHAF1A CHD8 CHD9 CHEK2 CHN1 CHPT1 CHRNA5 CHTF18 CHTOP CIAO2A CIART CIRBP CITED1 CKLF CKLF-CMTM1 CLASP1 CLCN6 CLN3 CLN5 CLN6 CLN8 CLPX CLSPN CLTA CLTCL1 CMC1 CMC2 CMPK1 CNIH3 CNN2 CNOT8 CNTROB COA1 COA8 COG4 COLGALT1 COMMD6 COMT COP1 COPA COPRS COPS3 COPS9 COQ4 COQ8B COX16 CRELD2 CRHBP CRLF3 CRYZ CRYZL1 CSDE1 CSE1L CSNK1D CSNK1E CSNK2A2 CTBP1 CTNNBIP1 CTNS CTPS2 CTSA CTSB CTTN CUEDC1 CUL4A CYB5R5 D2HGDH DAD1 DAG1 DAP3 DAXX DBF4 DCAKD DCTN4 DCUN1D1 DCUN1D5 DCXR DDB2 DDX17 DDX39A DDX41 DDX42 DDX5 DDX60L DEDD DEMA1 DENND10 DENND1A DERL2 DGKZ DGUOK DHRS1 DIABLO DIAPH2 DKK3 DLG1 DLG3 DMAC2 DMAP1 DMXL1 DNAJB12 DNAJB6 DNM3 DNMT1 DNPEP DPAGT1 DPCD DPF2 DPH1 DPH2 DRC4 DRC8 DRC9 DSN1 DSTN DTX2 DUSP22 DUT E2F2 EEF1A1 EEF1D EEF1E1 EFHC1 EIF2AK2 EIF3E EIF3I EIF3K EIF3M EIF4A1 EIF4A2 EIF4E2 EIF4G2 EIPR1 ELAC2 ELF1 ELK3 ELMOD3 ELOC ELOF1 ELOVL1 ELP5 ENDOV ENTPD6 EPC1 EPDR1 ERF ERGIC3 ETV5 ETV7 EVA1C EXOC7 EXOG EXOSC8 EYA4 FAAP100 FAAP20 FAM120AOS FAM133B FAM219B FAM221A FAM222B FARP2 FARS2 FAS FASTK FBXO16 FBXW2 FCGRT FDFT1 FDPS FDXR FGFR1 FIS1 FKBP7 FLOT1 FLT3LG FNBP1 FNTA FOXK2 FOXN3 FOXP1 FPGS FRA10AC1 FRG1 FRMD4A FSAF1 FTO FTSJ1 FUBP1 FUZ FXR1 G3BP1 GADD45A GALK2 GAS2L1 GATAD1 GATAD2A GATD1 GBP5 GBX2 GCA GCH1 GEMIN2 GEMIN7 GFAP GGA1 GGCT GIGYF2 GIPC1 GIT2 GLIPR2 GLRX GNAS GNB1L GNB4 GNPTAB GOT2 GPD1L GPR107 GPR108 GPR137 GPR63 GPS1 GPT2 GPX4 GPX8 GRB10 GRIK2 GSE1 GTF2B GTF2H4 GTPBP2 GTSE1 GUK1 GUSB H2AC6 HACL1 HAUS2 HDAC8 HDGF HDGFL3 HELQ HEXA HEXIM2 HGS HIKESHI HINT1 HLA-F HM13 HNRNPA1 HNRNPA2B1 HNRNPC HNRNPH1 HNRNPH3 HNRNPL HOMER3 HOXA7 HRAS HSD17B11 HSD17B12 HSP90AA1 HUS1 HYAL2 IARS1 IDH3A IFI27 IFI27L1 IFI44L IFNAR2 IFT22 IGF2BP2 IKZF5 IL32 IMMP1L ING3 INO80E INPP5K INSIG2 INTS11 IP6K2 IQCB1 IQSEC2 IRF3 ISCU ISG20 ISY1 ITGAE ITGB1 ITGB1BP1 ITGB4 ITPRID2 JAM2 KAT5 KHSRP KIAA0586 KIAA1217 KIF1C KIF6 KIFC3 KLC1 KLF6 KLHL18 KLHL24 KLHL28 KNSTRN KRABD4 L2HGDH L3HYPDH LAMP2 LAMTOR1 LAMTOR4 LARP1B LARP4 LBHD1 LCORL LENG8 LETMD1 LGALS3BP LIMCH1 LIMK2 LMCD1 LONP1 LRRC20 LRRC28 LRRC37B LSM12 LSM2 LSM5 LUC7L LY6E LYPD1 LYST MACF1 MACROH2A1 MAEA MAN1B1 MAN2A2 MANBA MAP2 MAP3K20 MAP3K6 MAP3K8 MAP4 MAP6D1 MAPK1IP1L MAPK9 MASTL MATCAP1 MAZ MCEE MCRIP2 MDGA1 MDM4 MDP1 MECR MED17 MELK METTL1 METTL17 METTL22 METTL25B METTL3 METTL6 MFF MFSD11 MFSD12 MGAT1 MGME1 MIA3 MICAL3 MICOS10 MIF4GD MIGA1 MKI67 MKNK1 MLH1 MLLT10 MOB3A MORF4L1 MOXD1 MPDU1 MPDZ MPPE1 MROH8 MRPL1 MRPL19 MRPL24 MRPL28 MRPL33 MRPL37 MRPL43 MRPL48 MRPL51 MRPL55 MRPS11 MRPS28 MRPS33 MRPS35 MSANTD3 MST1 MTA3 MTCH2 MTERF4 MTF2 MTFR1 MTFR1L MTHFD1 MTHFD2 MTIF3 MTPN MTRF1L MTUS1 MUTYH MVB12A MXRA7 MYADM MYC MYEF2 MYEOV MYL6 MYNN MYO5A MYO6 NAA20 NAA60 NAAA NACA NADK2 NADSYN1 NAF1 NAIF1 NAP1L1 NAP1L4 NAPA NARF NBAS NBPF12 NBPF15 NCAM1 NCDN NCK1 NCOA3 NCOR2 NDE1 NDUFA11 NDUFA5 NDUFAF5 NDUFAF6 NDUFB2 NECAB3 NEDD4 NEK11 NEURL4 NFATC3 NFE2L1 NFIB NFKBIA NHERF2 NIBAN1 NIPA2 NIPAL3 NKAPD1 NME4 NME6 NMT2 NOD1 NONO NOSIP NOVA1 NPIPA5 NPM1 NQO1 NR2C1 NR2C2AP NR3C1 NR4A1 NRCAM NRG1 NSMCE4A NSRP1 NT5C NT5C2 NT5C3A NT5DC2 NUBPL NUDC NUDT2 NUDT22 NUF2 NUP62 NUP85 NUP98 OAS1 OAS3 OAZ2 OAZ3 OCIAD1 OGA OGFOD3 OPHN1 OPN3 OPTN ORC3 ORC4 ORC6 ORMDL1 OSTC OXLD1 OXR1 PABIR3 PABPC1L PABPC4 PACRGL PAK3 PAPOLA PARP12 PARPBP PASK PAX7 PCDHGA9 PCDHGB2 PCDHGC3 PCED1B PCGF1 PDCD5 PDCD6 PDE1C PDE4DIP PDK1 PDS5B PDXDC1 PDZK1 PEX10 PEX14 PFDN5 PFKM PHC2 PHC3 PHF1 PHF14 PHGDH PHKG2 PHLDB3 PHTF1 PHYKPL PI4KB PIDD1 PIGC PIGQ PIGU PISD PITPNA PITPNB PJA1 PKIB PKIG PKM PLA2G15 PLAUR PLD3 PLEKHN1 PLPP5 PLSCR1 PML PMM2 PMP22 PNKP PNPO POLD1 POLD2 POLD4 POLE2 POLR1D POLR2E POLR2J3 POLR3H POPDC3 PPA2 PPCS PPDPF PPFIA3 PPIA PPIH PPP1R14B PPP2R2B PPP4C PPT2 PRC1 PRDX1 PRDX5 PREB PRELID1 PRKAR1A PRKRIP1 PRMT1 PRMT5 PRPF38A PRPF4 PRPF40A PRR14 PRR22 PRR7 PRRC2C PRRX1 PSD4 PSMA3 PSMA6 PSMB7 PSME2 PSME3IP1 PTHLH PTK2 PTMS PTPA PTPN1 PTPN2 PTRH2 PTS PUS7 PXN PYURF QDPR R3HDM2 RAB18 RAB28 RAB34 RAB5A RABGEF1 RABGGTB RACK1 RAD17 RAD51C RAF1 RALY RANBP3 RAP1B RAP2C RBBP4 RBM14-RBM4 RBM25 RBM26 RBM3 RBM34 RBM39 RCOR3 REV3L REXO1 REXO2 RGL3 RHBDD2 RHOC RHOF RHPN2 RIC8A RIGI RMDN1 RNASEH2B RNASEK RNF10 RNF135 RNF146 RNF167 RNF213 RNF220 RNF41 RNH1 RNPC3 RPAIN RPL11 RPL13A RPL14 RPL17 RPL18 RPL21 RPL22L1 RPL3 RPL31 RPL35A RPL37 RPS15A RPS2 RPS24 RPS27L RPS7 RSRC2 RTCA RTN3 RUFY1 RUFY3 RUVBL1 RWDD2A SAAL1 SAE1 SAFB2 SAP130 SAP30BP SAP30L SARS2 SCAF4 SCARB1 SCFD2 SCYL1 SCYL3 SDAD1 SDHA SDHAF3 SEC23B SEC23IP SEC61A2 SEMA4F SEPHS1 SEPTIN10 SEPTIN2 SEPTIN6 SEPTIN9 SERPINB6 SERPINE2 SFSWAP SFXN5 SGO1 SGO2 SH3YL1 SHARPIN SHISA4 SHISA5 SHLD1 SHMT2 SIKE1 SIPA1L1 SIPA1L3 SKA2 SKP2 SLC15A3 SLC22A1 SLC22A17 SLC25A26 SLC25A28 SLC25A29 SLC27A3 SLC2A8 SLC33A2 SLC35A3 SLC35B1 SLC35D4 SLC35F5 SLC35G1 SLC35H1 SLC38A10 SLC38A6 SLC38A7 SLC39A11 SLC3A2 SLC44A2 SLC50A1 SLC52A2 SLC61A1 SLCO3A1 SLMAP SMAD5 SMAP1 SMARCA1 SMARCB1 SMARCC2 SMN1 SMPD1 SMUG1 SMYD4 SNX1 SOD1 SON SP140L SPAAR SPAG5 SPATS2L SPECC1 SPG7 SPOCD1 SPP1 SQSTM1 SREBF1 SRRM2 SRSF10 SRSF11 SRSF2 SRSF3 SSH3 SSR1 ST3GAL4 ST7 STAC STAMBP STARD3NL STAT2 STK10 STK25 STRADA STRADB STX16 STXBP5 SUFU SUGP2 SUOX SUPT20H SUPT4H1 SURF4 SYNE3 TAF1 TAF1D TAF6 TAGLN2 TAMM41 TANK TARDBP TATDN2 TBC1D22B TBC1D7 TBCE TBL1XR1 TCAIM TCEAL1 TCEAL4 TCF19 TCF20 TECR TELO2 TENM3 TEX261 TFAP4 TFDP1 TGDS THAP2 THAP4 THOC2 THOC3 THUMPD3 TIAL1 TIAM2 TIMM9 TIMMDC1 TIPIN TLK2 TM2D3 TM9SF4 TMBIM6 TMEM106B TMEM106C TMEM141 TMEM14B TMEM167B TMEM179B TMEM183A TMEM218 TMEM260 TMEM39A TMEM53 TMPO TMPRSS3 TMUB2 TMX2 TNFRSF12A TNK2 TOE1 TOLLIP TOMM5 TOP3B TOP6BL TOR1B TP53 TPM1 TPM3 TPM4 TPRKB TPT1 TRA2A TRA2B TRAIP TRAP1 TRAPPC12 TRAPPC2L TRAPPC4 TRAPPC5 TRIM2 TRIM26 TRIOBP TRIP6 TRIT1 TRMT1 TRMT11 TROAP TRPM3 TSC2 TSC22D1 TSEN2 TSLIG1 TSNAX TSPAN10 TSPAN4 TTC13 TTC17 TTC19 TTC7A TUBB6 TUBD1 TUBGCP5 TWSG1 TXNDC17 TXNL4A TYW5 U2AF1 U2AF1L4 UBA1 UBA5 UBA52 UBAP1 UBC UBE2D3 UBE2F UBE2J2 UBE2L6 UBE2T UBE2V1 UBE3B UBL5 UBQLN1 UBXN11 UBXN2B UGP2 UHRF2 UIMC1 UMAD1 UNC119 UPF3A UPK3BL2 UPP1 UQCC1 UQCRB UROS USB1 USP10 USP34 USP39 VCPKMT VIM VLDLR VMP1 VRK3 VSIG10 WBP1 WDR1 WDR11 WDR20 WDR26 WDR83 WHR1 XPA XPO6 YAF2 YBEY YBX3 YIF1B YPEL5 YTHDF3 YWHAB YWHAE YY1AP1 ZBTB17 ZBTB35 ZBTB42 ZBTB48 ZDHHC14 ZDHHC15 ZDHHC21 ZFAND6 ZFP41 ZFYVE27 ZHX3 ZNF134 ZNF138 ZNF174 ZNF195 ZNF207 ZNF226 ZNF317 ZNF32 ZNF33A ZNF362 ZNF382 ZNF385D ZNF415 ZNF419 ZNF446 ZNF45 ZNF451 ZNF480 ZNF528 ZNF550 ZNF559 ZNF561 ZNF562 ZNF563 ZNF569 ZNF581 ZNF592 ZNF598 ZNF605 ZNF652 ZNF682 ZNF688 ZNF746 ZNF761 ZNF774 ZNF782 ZNF800 ZNF875 ZNF883 ZNF91 ZNG1A ZNG1B ZNG1E ZRANB1 ZSCAN2 ZSCAN26 ZSWIM8 ZWINT ZZZ3

Column: mmc8.xlsx-Sheet1-Only_overlap_IP
Genes (889): ABHD17A ACAP3 ACD ACO2 ACP2 ACTB ACTG1 ACTN1 ACTN4 ACTR1A ADAM15 ADAM19 ADGRG1 ADM ADRM1 AGPAT1 AGRN AHDC1 AJM1 AJUBA AKT1 AKT2 ALCAM ALDOA ALKBH5 ALYREF AMOTL2 ANKRD11 ANKRD30BL ANO8 ANP32B AP2M1 AP3D1 AP5Z1 APP ARF1 ARF6 ARFGAP1 ARHGAP23 ARHGAP35 ARHGDIA ARHGEF1 ARHGEF17 ARHGEF18 ARHGEF40 ARID1A ARID5B ARL4C ASAP1 ASH1L ASPH ATAD3A ATN1 ATP11A ATP13A1 ATP1B1 ATP5F1D ATP6V0C ATP6V0E2 ATP6V1B2 ATP8B2 ATRAID ATXN1 ATXN2L ATXN7L3 AXL B3GALT6 B4GALT1 BACE1 BAG1 BAG3 BAG6 BAHD1 BCAR1 BCKDK BCL2L1 BCL7B BCL9L BHLHE40 BICRA BLTP2 BRAT1 BRD2 BRD4 BRI3 BSG BTG1 C6orf89 CACTIN CALM3 CAPN1 CAPN15 CAPN2 CAPNS1 CAPRIN1 CAPS CASKIN2 CAV2 CAVIN1 CBARP CBX4 CBX6 CC2D1A CCDC124 CCDC50 CCDC85B CCDC9 CCDC9B CCN1 CCN2 CCND1 CCNI CD151 CD276 CD70 CD81 CDC37 CDC42EP1 CDH4 CDK13 CDKN1A CDV3 CEBPB CEBPD CENPB CENPX CEP170B CHCHD2 CHD3 CHERP CHLSN CHMP1A CHMP4B CHST3 CHTOP CIC CITED2 CKAP4 CKB CLASRP CLCN7 CLIC4 CLIP2 CLPTM1 CLSTN1 CLTC CLUH CNN3 CNOT11 CNOT12 CNOT3 CNP CNR1 COA4 COL18A1 COL4A2 COL5A1 COL6A1 COL6A2 COPE CORO1B CPSF1 CPSF6 CRKL CSF1 CSNK1D CTBP1 CTDNEP1 CTNNB1 CTSD CXCL3 CYB5R3 CYFIP1 CYREN DAB2IP DAG1 DAPK3 DAZAP1 DCAF15 DCBLD2 DDA1 DDIT3 DDR1 DEDD2 DGCR2 DGKQ DIDO1 DMWD DNAJB1 DNAJC5 DNM2 DOHH DOT1L DRAP1 DTX2 DUSP8 DVL1 DVL3 E2F4 ECE1 EDF1 EEF1A1 EEF1A2 EEF2 EFNB2 EGFR EGR1 EHD1 EHD2 EHD4 EIF1 EIF3B EIF4A3 EIF5A ELL EMC10 ENAH ENO3 EPHA2 EPN1 ERF ESRRA ETS1 ETS2 F3 FADS2 FAM174C FAM20C FAM219A FAM222B FAM53C FASN FASTK FAT1 FBRS FBRSL1 FBXL19 FBXO32 FBXW5 FEM1A FGF2 FGFR1 FGFRL1 FKBP8 FLNA FLYWCH1 FOSL1 FOSL2 FOXG1 FOXK1 FOXN3 FOXO3 FRMD6 FSCN1 FSIP1 FSTL3 FTH1 FTL FURIN FZR1 G6PD GADD45A GADD45B GALNT2 GATAD2A GCC1 GCH1 GDI1 GET4 GIGYF1 GIT1 GLIS3 GNA11 GNA13 GNAI2 GNAS GNB1 GNB2 GNG5 GOSR1 GPC1 GPC4 GPI GPR107 GRB2 GRINA GRN GSK3A GSPT1 GTF2F1 GUK1 H1-0 H1-10 H3-3B HAPSTR1 HCFC1 HDGF HDGFL2 HEBP2 HELZ2 HERPUD1 HGS HIPK3 HLA-A HMG20B HMGA1 HMGA2 HMGN2 HMOX1 HNRNPA0 HNRNPAB HNRNPL HNRNPUL1 HOXB3 HS3ST3A1 HS3ST3B1 HS6ST1 HSF1 HSPA1B HSPB1 HYOU1 ID3 IDS IDUA IER2 IER5 IGF1R IGFBP4 IGFBP5 INAFM1 INO80 INTS1 INTS4 IRAK1 IRF2BP1 IRF2BP2 IRF2BPL IRGQ IRS1 IRS2 IRX1 ITGA3 ITPR3 ITPRIP ITPRIPL2 JSRP1 JUN JUNB JUND KDELR1 KDM2A KDM4B KDM5C KDM6B KHDRBS1 KHSRP KIF1C KIF5B KIF7 KIFC2 KIFC3 KIRREL1 KLF16 KLF5 KLHL21 KMT2B KMT2D KPNB1 KRT80 KXD1 LAMA5 LAMB2 LAMP1 LARP1 LARP6 LASP1 LATS2 LDLR LEMD2 LENG8 LGALS3BP LIME1 LIMK1 LMNA LMNB2 LONP1 LRATD2 LRFN4 LRP10 LRRC59 LRRC8A LSM7 LUC7L2 LZTS2 MACF1 MAFF MAFG MAFK MAGEF1 MAP1S MAP2K2 MAP2K3 MAP3K10 MAP3K11 MAP3K4 MAP4 MAP4K4 MAP7D1 MAPK7 MAPK8IP3 MAPKAPK2 MARCKS MAU2 MAZ MBD3 MBOAT7 MECP2 MED15 MEGF8 MEX3D MFSD12 MGAT4B MICAL3 MICALL1 MIDN MIGA2 MKNK2 MKRN1 MLF2 MLLT1 MLLT6 MPRIP MRFAP1 MRPL38 MRPS34 MSL1 MT2A MTA2 MTCL1 MTCL2 MTSS2 MUC1 MYC MYH9 MZT2B N4BP1 NACC1 NACC2 NAPA NCDN NCLN NCOR2 NDOR1 NDST1 NDUFA13 NDUFB7 NECTIN2 NEFL NELFB NEURL4 NF2 NFE2L1 NFIC NFIX NFKB2 NFKBIA NFKBIB NFKBIL1 NHERF2 NIBAN2 NME2 NOP53 NOTCH1 NPLOC4 NQO1 NR1D1 NR2F6 NT5C3B NUAK2 NUCB1 NUCLEOLIN NUDC NUDCD3 NUDT3 NUFIP2 NUMA1 NXN OAS3 OAZ1 OGFR OPTN OS9 OTUD7B P4HB PABPC1 PACS1 PAFAH1B1 PAK4 PALLD PANX1 PARP10 PCBP1 PCGF2 PCNX3 PDPR PEA15 PEG10 PFN1 PHGDH PHLDA1 PHLDA2 PHRF1 PIEZO1 PIM3 PIN1 PIP5K1C PKD1 PKM PKMYT1 PLBD2 PLEC PLEKHG5 PLEKHH3 PLEKHM2 PLK2 PLP2 PMAIP1 PML POFUT2 POLR2A POLR2E POLR2L POLRMT POM121 POU3F2 PPAN PPAN-P2RY11 PPARD PPDPF PPIF PPP1R10 PPP1R12C PPP1R14B PPP1R15A PPP1R16A PPP1R18 PPP1R37 PPP1R9B PPP2CA PPP2R1A PPP6R1 PRCC PRELID1 PRMT2IP PRR12 PRRC2A PRRC2B PSMD2 PSMD3 PSME3 PTBP1 PTGES3 PTHLH PTMS PTOV1 PTPA PTPN23 PTPRF PTPRJ PUF60 PURB PVR PWWP2B PXDC1 PXDN PXN QKI QSOX1 RAB11B RAB11FIP3 RAB11FIP5 RAB24 RAB5C RAB5IF RAB8A RABL6 RACK1 RAD23A RAI1 RANBP1 RAP2B RASAL2 RAVER1 RBCK1 RBM15B RBM33 RBM42 RECQL4 REEP5 RELA REPIN1 RERE RETREG2 REXO1 RGP1 RHBDD2 RHOB RHOT2 RNF10 RNF11 RNF126 RNF145 RNF217 RNF31 RNPS1 RPL13 RPL13A RPL18 RPL28 RPL35 RPLP0 RPLP1 RPS2 RPS20 RPS28 RPS29 RPS6KA4 RPSA RPUSD1 RREB1 RTL8A RTL8C RTN4 RUNX1 RUSC2 S100A16 S100A6 SACK1G SAMD1 SAMD4B SBF1 SBNO2 SCAF1 SCAMP2 SCAMP3 SCAMP4 SCARB2 SCD SCRIB SDC1 SDC4 SEC61A1 SEMA6B SEMA7A SEPTIN9 SERF2 SERPINE1 SERTAD1 SET SETD1A SETD1B SF1 SF3A2 SF3B4 SFPQ SGSH SGTA SH3BP5L SH3GL1 SHB SHISA5 SIK2 SIRT7 SKI SLC10A3 SLC16A2 SLC1A5 SLC25A28 SLC25A3 SLC2A1 SLC35F2 SLC38A10 SLC38A12 SLC39A1 SLC39A13 SLC3A2 SLC44A2 SLC4A2 SLC52A2 SLC5A6 SLC66A1 SLC6A6 SLC6A8 SLC7A1 SLC7A5 SLC9A1 SLCO5A1 SMAD3 SMARCA4 SMG5 SMPD1 SMTN SNAPC4 SNRNP70 SNX8 SOD2 SORT1 SOX4 SOX9 SPARC SPATA2 SPEN SPHK1 SPHK2 SPPL2B SPRY2 SPTAN1 SPTBN2 SQSTM1 SRCAP SREBF2 SRF SRM SRRM2 SRSF2 SRSF9 SSNA1 STAT3 STC2 STK11 STK25 STK35 STK40 STRN4 SUN1 SUN2 SUPT5H SUPT6H SURF6 SYDE1 SYNPO SYT11 SZRD1 TAB2 TAF1C TAGLN2 TAPBP TBC1D10B TBX3 TECPR1 TELO2 TESK1 TFE3 TGFB1 THBS1 THOP1 THY1 TICAM1 TIMP2 TK1 TLE5 TLK2 TLN1 TM9SF4 TMEM115 TMEM123 TMEM127 TMEM132A TMEM158 TMEM165 TMEM184B TMEM222 TMEM250 TMEM259 TMSB10 TNFAIP2 TNFAIP3 TNK2 TNRC18 TOB2 TOM1L2 TOMM40 TONSL TOP1 TOR4A TPBG TPM3 TPM4 TRABD TRABD2A TRAM1 TRIM11 TRIM25 TRIM28 TRIM44 TRIM56 TRIM8 TRIO TRIP6 TSC22D1 TSC22D2 TSC22D4 TSSC4 TTYH3 TUFT1 TULP4 TXNDC5 TXNRD1 TYMS U2AF2 UBALD2 UBE2H UBE2M UBE2O UBE2Q1 UBE2R2 UBE2S UBE2Z UBFD1 UBP1 UHRF1 UPF1 UPP1 USP22 VAPA VARS1 VASP VCL VCP VGLL4 VHL VIM VPS18 VPS28 WAC WBP1L WBP2 WDR1 WDR26 WDR62 WDR81 WDR82 WNK1 XPO6 YBX1 YBX3 YKT6 YWHAG YWHAH YWHAZ YY1 ZBTB17 ZBTB4 ZBTB7A ZBTB7B ZC3H12A ZC3H4 ZC3H7B ZC3HAV1 ZCCHC3 ZDHHC8 ZFHX3 ZFP36 ZFP36L1 ZFP36L2 ZFP91 ZFTRAF1 ZGPAT ZNF205 ZNF282 ZNF316 ZNF317 ZNF358 ZNF444 ZNF462 ZNF503 ZNF512B ZNF579 ZNF580 ZNF598 ZNF628 ZNF646 ZNF697 ZNF768 ZNF787 ZNF865 ZSWIM4 ZSWIM8 ZYX

Column: mmc8.xlsx-Sheet1-Only_DEG
Genes (338): ABCG4 ABTB3 ACE ACO1 ACOX2 ACP5 ACSL5 ACTL10 ACTN2 ACY1 ADAM28 ADAP1 AIM2 AKR7A3 ALS2CL AMBP ANGPTL4 ANGPTL6 ANKRD1 ANXA8 APOBEC3G APOD APOL1 APOL3 APOL6 ARL14 ARL14EPL ASTN1 ATOH8 ATP10A ATP1B2 BAHCC1 BATF2 BCO1 BST2 BTN3A1 BTN3A2 BTN3A3 C1R C1S C3 CA9 CACNA1A CACNA1D CAPN6 CARD16 CASP1 CASP10 CCDC146 CCDC194 CCL20 CCL5 CCN5 CCR4 CCRL2 CDC42EP5 CDCP1 CDH3 CDK18 CEACAM1 CFB CFH CGB8 CGNL1 CH25H CHD5 CHI3L1 CHRNA1 CIBAR2 CIDEB CIMAP1B CIROZ CLCNKA CLEC7A CLTRN CLVS1 CMPK2 CNN1 COL1A1 COL22A1 COL24A1 CORIN CPEB3 CRACDL CRYAB CRYBG2 CSPG4 CTSS CXCL10 CXCL11 CXCL16 CYB5R2 CYP19A1 CYP4F11 DDO DEUP1 DHRS2 DHRS3 DHRSX DHX58 DIO2 DNAH3 DNAJC15 DOK7 DRAXIN DRC10 DUSP10 EDA EHF ELF3 ENAM ETV7 EXOC3L4 F2RL1 F2RL2 FAM227A FAP FCGBP FGF8 FGR FLT3LG FMR1NB FOXF1 FREM1 FREM2 GABBR2 GAL3ST4 GBP1 GBP3 GBP5 GCNT4 GDA GFY GIMAP2 GIPR GNA15 GOLGA7B GOLT1A GRIN2D GRIP2 GSX2 H2BC8 HERC6 HFE HLA-DOB HLA-F HMX2 HNF4G HOXD12 HSD17B6 HSH2D HSPB7 ICAM1 ID4 IDO1 IFI35 IFI44L IFI6 IFIT1 IFIT1B IFIT2 IFIT3 IFITM1 IFITM2 IFITM3 IFNB1 IFNL1 IL12A IL12RB1 IL15RA IL1A IL1B IL20RA IL22RA1 IL36G IL4I1 ISG15 ISG20 ITGA11 JAG2 KCNF1 KCNH2 KCNK9 KIAA1210 KLHDC1 KLHDC7A KRT6B LGALS9 LGALS9B LKAAEAR1 LMTK3 LRRC56 LST1 MAFB MAGEB6 MAPK13 MARCHF4 MDK MEGF6 MMP13 MUC4 MX1 MX2 MYL3 NECTIN4 NGF NLRC5 NMI NOD2 NOG NPIPA7 NPIPA9 NTN5 NUTM2D NWD1 OAS1 OAS2 OLIG2 OOSP2 OTOF PADI3 PCDHGA5 PDE7B PDLIM1 PEX5L PI15 PIEZO2 PIGR PIWIL2 PLAAT4 PLEKHS1 PLVAP PLXDC1 PLXNC1 PRPH PRRG2 PSG1 PSG9 PSMB10 PSMB9 QPRT RAB11FIP1 RAB7B RAC2 RAET1E RAET1L RASD1 RASL10A RCOR2 RFLNA RGR RGS16 RGS8 ROS1 RSAD2 RSPH10B RTL1 RTP4 RUFY4 RYR1 S100A8 S100A9 SAA1 SAMD9L SAXO3 SCN2A SCNN1A SDK2 SEC16B SELL SEMA3B SERPING1 SHOC1 SLAMF9 SLC12A7 SLC16A7 SLC24A5 SLC26A8 SLC39A5 SLC52A1 SLC52A3 SLC7A8 SMAD6 SMPDL3B SNCAIP SPINK1 SPRR2D SRGN SSC5D ST6GALNAC6 STAC2 STAC3 STX1B SULT1A1 TAC3 TAPBPL THEMIS2 TJP3 TLL2 TLR3 TMEM130 TMEM139 TMEM140 TMEM229B TMEM92 TMPRSS3 TNF TNFRSF14 TNFSF10 TNFSF18 TRANK1 TRIL TRIM22 TRIM29 TRIM73 TUNAR TXLNB TXNIP TYMP UBA7 UBE2L6 UGT3A2 UNC13D USP18 VAMP8 VIT VSIR VWA5B2 VWF WDR49 WNT10A XAF1 ZBP1 ZCCHC12 ZMYND15 ZNF114 ZNF66 ZNF717

Column: mmc8.xlsx-Sheet1-overlap_IP_olp_DEG
Genes (18): ANKRD33B ATF3 DUSP1 HES4 HIPK2 HLA-B HLA-C HLA-E ID1 ID2 IFIH1 IGF2BP2 LY6E OASL PLEKHA4 SHFL SLC15A3 TAP1
